Paper: PMC11203746
Source: Rummagene, which extracts columns of genes from supplementary tables. Genes are given as human symbols even where the study used another organism, and not in the table's order.

Column: ijms-25-06420.nxml-Table_3-OAT
Genes (5): LEPR PNPLA2 SCD SOCS3 SREBF1
